Paper: PMC8959492
Gene lists read by software from the paper's tables and supplementary files (Rummagene). Names were converted to human gene symbols, whatever the organism studied; row order is not kept.

Column: fimmu-13-811551.nxml--Unnamed_0
Caption: decreased in HCV+ and DAA-cured livers, compared with non-infected controls ( Figure 4A and **Table 1**)  Immune gene changes ex vivo (Day 0)Antiviral genesCured by DAA at D0 baseline4CXCL10RSAD2IFIT1IFIT3CXCL9IFIT2ISG15MX1Immune activation genesNOT cured by DAA at D0 baseline5HLA-ACCL5CCR24-1BB(CD137, TNFRSF9)CIITACured by DAA at D0 baselineHLA-DRACD80CD86OX40(TNFRSF4)TNFRSF18TNFSF9CXCL1IFNGInflammation genesNOT cured by DAA at D0 baselineCASP1IL-12AIL-12BTNFIL-18NFKBImmune Suppression genesCTLA4TIGITIDO1ARG1B7-H4VISTA(VSIR)CD47PDCD1LAG3TIM3FOXP3PI3K pathway genesSPHK1BTG2SOX9SNAP25GPRC5BTissue repair genesTIMP1MMP9PDGFBTGFB1
Genes (45): IFIT3, MX1, RSAD2, CIITA, MMP9, VSIR, IDO1, CASP1, IL12B, HAVCR2, CXCL9, IL12A, VTCN1, IFIT1, TNFRSF4, CXCL1, CD86, ARG1, CD47, HLA-DRA, PDGFB, TNFRSF18, TIMP1, CCR2, SNAP25, SOX9, BTG2, IFNG, TGFB1, IFIT2, FOXP3, CCL5, CTLA4, TIGIT, LAG3, ISG15, TNF, CXCL10, IL18, GPRC5B, CD80, TNFSF9, HLA-A, PDCD1, SPHK1
